Paper: PMC11500312 (part 2 of 2)
Gene lists read by software from the paper's tables and supplementary files (Rummagene). Names were converted to human gene symbols, whatever the organism studied; row order is not kept.

Column: crc-24-0210_supplementary_tables_s5-12_suppst5-st12.xlsx-S9_Path_AB_BEAM_genes-Unnamed_2
Genes (1314): ABCA8 ABCC9 ABCD2 ABCG2 ABCG4 ABHD6 ABI2 ABRAXAS1 ACACB ACO1 ACSL4 ACTA2 ACTB ACTN1 ADA2 ADAM33 ADAMTS5 ADAMTS8 ADAMTSL4 ADAMTSL5 ADCY5 ADCYAP1R1 ADD1 ADGRA2 ADGRB2 ADGRD1 ADGRL2 ADGRL3 ADH1B ADH5 ADRA1A ADRA1B ADRB3 AEBP2 AGPS AHDC1 AHNAK AHNAK2 AHR AJUBA AKAP11 AKAP6 ALDH1B1 ALDH1L2 ALKBH8 ALPK1 AMOTL2 AMPH ANK2 ANKDD1A ANKRD40 ANKRD45 ANKS1A ANO1 ANO5 ANO6 ANP32E ANXA6 AOC3 AOPEP AP3B1 AP3S1 AP4E1 AP4S1 APLF APOB APOLD1 ARB2A ARHGAP1 ARHGAP10 ARHGAP20 ARHGAP24 ARHGEF10L ARHGEF17 ARHGEF25 ARHGEF28 ARHGEF9 ARID4A ARL10 ARL2BP ARL4A ARLN ARMH4 ARSB ARSJ ARSK ARSL ASB1 ASB5 ASB8 ASH2L ASPH ASTN1 ASXL3 ATF6 ATG12 ATP10D ATP1B2 ATP2B4 ATP9B ATRNL1 ATXN1 ATXN1L AVPR1A B3GLCT B4GALT1 B4GALT5 B4GALT6 BBS2 BBX BCHE BCL2 BDNF BHMT2 BLOC1S5 BMAL1 BMERB1 BNC2 BNIP2 BOC BTBD3 BTBD7 BTG2 BTN2A1 C14orf132 C1QTNF1 C1orf54 C21orf91 C22orf23 C22orf39 C3orf70 C6 C7 CACHD1 CACNA1C CACNA1H CACNA2D1 CACNA2D3 CACNA2D4 CACNB2 CALD1 CALM1 CAMK1G CAMK2A CAMK2G CAP1 CAP2 CAPZA2 CASQ2 CAST CAV1 CAV2 CAVIN1 CAVIN2 CBX7 CC2D2A CCDC102A CCDC136 CCDC158 CCDC171 CCDC181 CCDC190 CCDC3 CCDC54 CCDC68 CCDC69 CCDC80 CCDC82 CCDC88A CCDC89 CCDC91 CCDC9B CCIN CCL14 CCN5 CCND2 CCSER2 CD200 CD248 CD99L2 CDADC1 CDC42EP3 CDH17 CDH19 CDIN1 CDKL1 CDKL2 CDKN2AIP CDS2 CELF2 CEP112 CEP120 CEP126 CEP68 CERK CFAP221 CFH CFL2 CGNL1 CHD9 CHIC1 CHRDL1 CHST11 CHST3 CHST6 CHURC1 CIBAR1 CILP CLASP1 CLEC3B CLIC4 CLIP2 CLIP3 CLIP4 CLMP CLU CNRIP1 CNTN1 CNTNAP4 COCH COL19A1 COL21A1 COL4A4 COL4A5 COL6A2 COLGALT2 COPZ2 CORO1C CORO2B COX10 CPEB1 CPED1 CPNE8 CPPED1 CPQ CREG1 CRHBP CRISPLD2 CRTAP CRYAB CRYBG3 CRYZ CRYZL1 CSDE1 CSPG4 CSRNP3 CSRP1 CTIF CTTNBP2 CWC22 CWC27 CWF19L2 CYB5R3 CYBRD1 CYLD CYS1 CYTL1 DAB1 DAB2IP DACT3 DBNDD2 DCAF12L1 DCAF8 DCBLD2 DCC DCHS1 DCHS2 DCN DCP1B DCUN1D4 DDB2 DDHD2 DDIT4L DDR2 DDX19A DDX19B DDX24 DDX3Y DENND2A DENND2B DERA DGKE DGKG DHX38 DIO3 DIP2C DIPK1A DIPK2A DIXDC1 DKK3 DMC1 DMD DMGDH DMPK DNAAF9 DNAJB4 DNAJB5 DNAJC15 DNAJC18 DNAJC27 DNASE1L3 DNM3 DOCK1 DOCK3 DORIP1 DPH3 DPP6 DPY19L1 DPYD DPYSL2 DPYSL3 DSTN DTNA DUSP1 DUSP18 DUSP19 DUSP3 DUSP5 DYNC1I1 DYNC1LI2 DZIP1 EBF1 ECRG4 EDA2R EDNRA EDNRB EEF2K EFCAB14 EFEMP1 EFEMP2 EFHC2 EFHD1 EFNA5 EGFLAM EHBP1L1 EHD2 EID1 EIF4E3 EIF4ENIF1 ELAPOR2 ELAVL3 ELF1 ELF4 ELMOD1 ELP4 EMCN EMILIN1 EMP3 ENPP6 EOGT EPAS1 EPB41L1 EPB41L3 EPCIP EPDR1 EPHA4 EPS8 ERAP1 ERC1 ERVFRD-1 ESD ETV5 EVC EVX2 EXTL3 EYA1 EZH1 F10 F8 FAABTP FAM13B FAM162B FAM169A FAM217B FAM228A FAM89A FAM8A1 FAS FAT3 FAT4 FBLIM1 FBXL17 FBXL22 FBXL7 FBXO31 FBXO7 FCER1A FCHO2 FEM1B FER FERMT2 FEZ1 FEZ2 FGF10 FGF2 FGF7 FGFR1 FHL1 FHOD3 FIGN FILIP1 FKBP7 FLNA FLRT2 FMN2 FNBP1 FNDC3A FNDC3B FOSL2 FOXF1 FOXJ2 FOXN3 FOXO1 FOXO4 FOXP2 FRMD6 FRMD7 FST FTO FUT4 FXYD1 FXYD6 FYCO1 FZD1 FZD7 GAB1 GABRB2 GAL3ST3 GALNT13 GANC GAS6 GATA5 GATM GBP2 GBP6 GCNT4 GFOD1 GFPT2 GFRA1 GID4 GIPC2 GIPC3 GJC1 GJD3 GLCE GLDN GLG1 GLI2 GLIS3 GLRB GLT1D1 GLUL GNA14 GNAI2 GNAL GNAO1 GNB5 GNG11 GNG12 GNG2 GPD1L GPLD1 GPM6A GPM6B GPR135 GPR156 GPR161 GPRASP1 GPRASP2 GPRASP3 GPX8 GRIK5 GRK5 GSDME GSN GTF2IRD2B GYG1 GYPC GYPE GZF1 H6PD HACD4 HAPLN4 HCFC2 HDAC5 HECTD2 HELQ HEPH HHIP HHIPL1 HLF HMG20A HMGN4 HOXD12 HPD HPSE2 HRH2 HS3ST3A1 HS3ST3B1 HSD11B1 HSPA4L HSPB2 HSPB3 HSPB7 HVCN1 ICA1L ID2 ID4 IER5 IFT38 IGF2 IGFBP4 IGFBP6 IGIP IGSF9B IL17B IL17RA IL18R1 IL27RA IL33 IL33R IL4R IL6R IL6ST ILDR2 ILK INKA2 INMT INPP5D INPP5F IPO11 IPO8 IQGAP1 IQSEC3 IRAG1 IRAK3 ISCU ISL1 ITFG2 ITGA1 ITGA5 ITGA7 ITGA9 ITGB1 ITGB1BP2 ITGB3 ITIH5 ITM2A ITPR1 ITPRID2 ITPRIP ITSN1 IVNS1ABP JAK1 JAK2 JAM3 JAZF1 JCAD JDP2 JMY KANK1 KANK2 KANSL1L KANSL3 KATNAL1 KCNA2 KCNAB1 KCNB1 KCNB2 KCNE5 KCNF1 KCNG1 KCNH2 KCNJ3 KCNJ8 KCNMA1 KCNQ4 KCNS2 KCTD17 KCTD9 KDSR KIAA0513 KIAA1614 KIT KITLG KIZ KLF12 KLF8 KLF9 KLHDC1 KLHL10 KLHL13 KLHL14 KLHL21 KLHL3 KLHL30 KLHL33 KLHL4 KLHL42 KLHL5 KPNA3 KSR1 L1TD1 LAPTM4A LARGE1 LARP6 LAYN LCN6 LEPR LEPROTL1 LGALS1 LHFPL2 LIMS2 LINGO2 LIX1L LMO3 LMO4 LMOD1 LOC728392 LONRF3 LPAR1 LPCAT2 LPCAT4 LPIN1 LPP LRCH2 LRFN5 LRP10 LRP1B LRRC17 LRRC2 LRRC34 LRRC4 LRRC49 LRRK1 LRRK2 LRRN3 LSM11 LTBP4 LUZP1 LY75 LYST LYVE1 LZTFL1 M6PR MACF1 MACROD2 MAGEE2 MAGI2 MAK16 MAMDC2 MAML2 MANBA MAOB MAP1B MAP1LC3B MAP1LC3B2 MAP3K20 MAP4 MAP6 MAP7D3 MAPKBP1 MAPRE1 MAPRE2 MARF1 MARVELD1 MASP1 MAT2B MATN2 MAX MBD5 MBNL1 MBNL2 MBTPS1 MCAM MDFIC MECOM MECP2 MED21 MEF2A MEF2C MEF2D MEIS1 MET METTL24 MFN2 MGARP MGAT4C MGLL MICA MICALL1 MICU3 MIER1 MITF MLC1 MMGT1 MMP16 MOB3B MPDZ MPHOSPH8 MPL MPO MPPE1 MR1 MRAS MRC2 MRGPRE MRGPRF MRPL10 MRPS27 MS4A2 MSANTD4 MSN MSRB3 MTAP MTCL3 MTM1 MTMR8 MTR MTURN MTUS1 MXI1 MXRA7 MYADM MYLK MYO1C MYO9A MYO9B MYOF MYOM1 MYOZ3 NAALADL1 NACC2 NAGS NATD1 NAV2 NCAM1 NCS1 NDE1 NDN NDNF NDP NEBL NEDD4 NEDD9 NEFM NEGR1 NEK7 NEK9 NES NEURL1B NEXN NFAT5 NFATC4 NFE2L1 NFE2L2 NHLRC3 NHS NHSL2 NID2 NKAPL NKD1 NLGN3 NLGN4Y NMI NMT2 NMUR1 NNT NOG NOVA1 NPR2 NPTN NPY1R NR3C1 NR3C2 NRK NRXN3 NTRK2 NUDT21 NXPE3 OBI1 OGFOD1 OGN OLFML1 OLFML2A OSBPL11 OSR2 P2RY12 PABPC4L PABPC5 PAFAH1B1 PAK3 PALLD PALMD PAM PAPPA PARVA PBX1 PBXIP1 PCDH10 PCDH11X PCDH18 PCDH9 PCDHGA9 PCDHGB7 PCGF5 PCIF1 PCM1 PCOLCE2 PDE1C PDE2A PDE4D PDE5A PDE8A PDGFC PDGFD PDGFRA PDLIM1 PDLIM3 PDLIM7 PEAK1 PECR PEG3 PELI2 PEX19 PFKFB3 PFKP PGAP1 PGM1 PGPEP1L PGR PHF19 PHLDA3 PHYHIP PIAS1 PIBF1 PID1 PIK3IP1 PIK3R1 PIP5K1C PITPNB PITPNM2 PJA1 PJA2 PKIG PLA2G4A PLAC9 PLBD1 PLCB1 PLCD3 PLCL1 PLCL2 PLD1 PLEKHA1 PLEKHA2 PLEKHA3 PLEKHO1 PLEKHO2 PLPBP PLPP3 PLPP7 PLSCR4 PLTP PML PMP22 PNMA1 PNMA8A PNMA8B POFUT3 POGLUT3 POPDC2 POU2F2 PPARA PPARGC1B PPFIBP1 PPIC PPM1L PPM1M PPP1R12A PPP1R12B PPP1R12C PPP1R14A PPP1R2 PPP1R2B PPP1R3B PPP2CB PPP2R2B PPP2R3A PPP3CB PRCP PRDM11 PRDM2 PRDM5 PRDM6 PRELID2 PRICKLE1 PRICKLE2 PRKAB2 PRKAR1A PRKCA PRKCB PRKCE PRKD3 PRKG1 PRMT2 PRNP PRRG1 PRRT1 PRRX1 PRTFDC1 PRUNE2 PSIP1 PTBP2 PTGER2 PTGER3 PTGFRN PTGIS PTGS1 PTH1R PTPN21 PTPRU PURG PYGL PYGO1 QSER1 QSOX1 RAB11FIP2 RAB37 RAB38 RAB3GAP1 RAB40A RAB40AL RAB9B RABGAP1 RABGAP1L RAI2 RAP1A RAP1B RARB RARRES2 RASGRF2 RASGRP2 RASL11A RASL11B RASL12 RASSF9 RAVER2 RBFOX2 RBM20 RBMS1 RBMS2 RBMS3 RBPMS RBPMS2 RCAN1 REEP1 RERG RGL1 RGS13 RGS22 RGS7BP RGS9 RHBDD1 RHEX RHOBTB2 RHOQ RILPL2 RIMKLB RIN2 RIN3 RMDN2 RNASEL RND3 RNF122 RNF150 RNF152 RNF180 RNF38 ROR1 RPTOR RSBN1 RSPO1 RSU1 RTF2 RTL5 RTP1 RUNDC3B RUSC2 RYR3 S100A4 S100A6 SACS SAMD14 SAMD4A SBDS SBSPON SCAPER SCARA3 SCHIP1 SCN4B SCN5A SCN7A SCRG1 SCRN1 SDC3 SDHD SEC23A SELE SELENOM SEMA3A SEMA5A SEMA6D SERPINF1 SERPING1 SERTAD2 SERTAD4 SETBP1 SF3A1 SFMBT2 SFRP1 SFXN3 SGCB SGCE SH3BGR SH3BGRL SH3GLB1 SH3PXD2A SH3PXD2B SIK3 SLC12A4 SLC16A2 SLC16A4 SLC16A7 SLC20A2 SLC22A2 SLC24A3 SLC24A4 SLC25A12 SLC35F4 SLC35G1 SLC38A1 SLC39A14 SLC46A3 SLC47A1 SLC4A3 SLC5A3 SLC66A3 SLC6A2 SLC8A1 SLC9B2 SLCO2A1 SLCO3A1 SLFN12 SLFN5 SLITRK3 SLITRK6 SLMAP SLU7 SMAD2 SMAD3 SMAD9 SMG6 SMIM3 SMTN SMYD4 SNTB2 SNX18 SNX2 SNX33 SNX7 SOCS6 SORBS1 SORBS2 SORCS1 SORCS2 SORL1 SORT1 SOS1 SOS2 SOX13 SOX30 SOX5 SP100 SP140L SPARCL1 SPATA6 SPATS2L SPMIP4 SPOCK3 SPON1 SPOP SPRED1 SPRY1 SPRYD3 SPTBN1 SRL SSBP2 SSPN SSTR2 SSX2IP ST13 ST8SIA1 STARD4 STARD8 STAT3 STAT5A STAT5B STK26 STK33 STK38L STOM STUM STX12 STXBP4 SULF2 SUPT20HL2 SV2A SVIL SYDE1 SYDE2 SYNDIG1 SYNPO SYNPO2 SYPL2 SYT15 TACC1 TAF3 TAF9B TAFA2 TAGLN TANGO6 TAX1BP3 TBC1D1 TBC1D10A TBC1D19 TBC1D5 TBCK TBL1X TBX4 TBX5 TCEAL1 TCEAL4 TCEAL5 TCEAL7 TCF12 TCF4 TCF7L1 TCF7L2 TCP11L1 TEAD1 TEAD3 TECPR2 TENT2 TERF2 TES TGFB1I1 TGFBR2 TGFBR3 TGOLN2 THRA THSD1 TIGAR TIMP2 TIMP3 TINAGL1 TLL1 TLN1 TLR3 TLR4 TMEM106A TMEM106B TMEM108 TMEM117 TMEM127 TMEM132B TMEM154 TMEM169 TMEM170A TMEM176B TMEM185A TMEM200B TMEM229A TMEM231 TMEM37 TMEM43 TMEM47 TMEM51 TMEM64 TMLHE TMOD1 TMTC1 TNC TNFRSF1A TNFSF12 TNIK TNKS TNNI3K TNS1 TOR1AIP1 TPM1 TRAF6 TRAK1 TRAK2 TRANK1 TRHDE TRIM22 TRIM23 TRIM61 TRIM9 TRMT1L TRNP1 TRPC1 TRPC3 TRPC4 TRPC6 TRPM3 TSHZ2 TSHZ3 TSLP TSPAN11 TSPAN18 TSPAN2 TSPAN7 TTBK2 TTC23 TTC28 TTC33 TTLL11 TUBA1A TUBB6 TVP23A TWIST2 TWSG1 TXNIP TYW3 UBE2QL1 UBP1 UBR1 UGP2 UNC5B UNC5C URB1 USP11 USP27X USP53 VAMP3 VAMP4 VAMP5 VASP VCL VEZF1 VIPAS39 VIPR2 VPS35L VPS37A VPS4B VSIR VSTM4 WBP4 WDR1 WDR36 WDR48 WDR7 WFDC1 WFIKKN2 WFS1 WIPF3 WLS WNT16 WNT2B WRN WSCD2 WWC3 WWTR1 XKR4 XPNPEP2 YAF2 YAP1 ZBTB20 ZBTB38 ZBTB4 ZBTB47 ZC3H12B ZC3H12C ZC3H13 ZCCHC12 ZCCHC14 ZCCHC24 ZDBF2 ZDHHC7 ZEB1 ZEB2 ZFAND5 ZFP1 ZFP36L1 ZFP90 ZFPM2 ZFYVE1 ZMAT3 ZMYND11 ZNF154 ZNF25 ZNF391 ZNF407 ZNF423 ZNF483 ZNF536 ZNF561 ZNF804A ZNF843 ZSCAN20 ZSCAN26 ZYG11B ZYX

Column: crc-24-0210_supplementary_tables_s5-12_suppst5-st12.xlsx-S11_Path_CD_BEAM_genes-Genes_differentially_expressed_between_Paths_C_and_D
Genes (26): ADAM12 ADAMTS16 ADAP2 BGN CHST1 CTHRC1 F2R FAP FCGR2A FCGR3A FPR3 HEYL IL2RA INHBA ITGA11 ITGAX MSR1 MYLK NOTCH3 NOX4 PILRA PLXDC1 POSTN SIGLEC1 THY1 TNS1

Column: crc-24-0210_supplementary_tables_s5-12_suppst5-st12.xlsx-S11_Path_CD_BEAM_genes-Unnamed_1
Genes (1282): A4GALT ABCA8 ABCC9 ABCD2 ABCG2 ABCG4 ABRAXAS1 ACACB ACOX2 ACSF2 ACSL4 ACSS3 ACTA2 ACTB ACTC1 ACTG2 ACTN1 ACTRT3 ADA2 ADAM33 ADAMTS5 ADAMTS8 ADAMTS9 ADAMTSL4 ADAMTSL5 ADCY5 ADGRA2 ADGRB2 ADGRB3 ADGRD1 ADGRL2 ADGRL3 ADH1B ADH1C ADRA1A ADRA1D AFAP1L2 AFF2 AGPAT4 AGPS AHDC1 AHNAK AHNAK2 AHR AJAP1 AJUBA AKAP19 AKAP6 ALDH1A2 ALDH1B1 ALDH1L2 ALDH2 ALPK1 AMOTL2 AMPH ANGPT1 ANGPTL1 ANK2 ANKRD35 ANKRD53 ANO1 ANO4 ANO5 ANO6 ANP32E ANXA1 ANXA2 ANXA4 ANXA6 AOC3 AOPEP AOX1 APLF APOBEC3C APOBEC3D APOBEC3G APOL1 APOL6 ARHGAP1 ARHGAP10 ARHGAP20 ARHGAP22 ARHGAP23 ARHGAP24 ARHGEF10L ARHGEF17 ARHGEF25 ARL10 ARL4A ARL4D ARLN ARMH4 ARSJ ASB2 ASH2L ASPA ASPH ASXL3 ATCAY ATP10D ATP11C ATP1A2 ATP1B2 ATP2B4 ATXN1L AVPR1A AXIN2 B3GALT2 B3GLCT B3GNT8 B3GNT9 B4GALNT1 B4GALT1 B4GALT5 BACH2 BCL2 BDH2 BDKRB2 BDNF BEND6 BHMT2 BMERB1 BNC2 BNIP2 BOC BTG3 BTN2A1 C12orf75 C1QTNF1 C1orf54 C21orf91 C3orf70 C7 CA11 CACHD1 CACNA1C CACNA1H CACNA2D3 CACNA2D4 CACNB4 CALD1 CALM1 CAMK1G CAMK2G CAND2 CAP1 CAP2 CAPG CAPN6 CASQ2 CAV1 CAV2 CAVIN1 CAVIN2 CBX7 CCBE1 CCDC178 CCDC181 CCDC3 CCDC68 CCDC69 CCDC8 CCDC80 CCDC82 CCDC85A CCDC88A CCDC89 CCIN CCL14 CCND2 CCSER2 CD200 CD244 CD248 CD36 CD40 CD59 CD99L2 CDC42EP3 CDC42EP4 CDH17 CDH3 CDIN1 CDK6 CDKL1 CELF2 CEP112 CEP120 CEP126 CEP68 CEP85L CERK CES1 CFH CFL2 CGAS CHMP7 CHRDL1 CHRFAM7A CHST11 CHST15 CHST2 CHST3 CHST6 CHURC1 CIBAR1 CLASP1 CLDN11 CLEC9A CLIC4 CLIC6 CLIP2 CLIP3 CLIP4 CLMP CLU CLVS2 CNN1 CNN2 CNRIP1 CNTN1 COL13A1 COL21A1 COL4A4 COL4A6 COL6A2 COPZ2 CORO1C CORO2B COX7A1 CPEB1 CPED1 CPXM1 CRISPLD2 CRTAP CRYAB CRYBG3 CSPG4 CSRNP3 CSRP1 CTF1 CTIF CTTNBP2 CUEDC1 CX3CL1 CYB5R2 CYB5R3 CYLD CYP11A1 CYP1B1 CYP26B1 CYP27A1 CYP27C1 CYS1 CYTL1 DAAM2 DAB2IP DACT3 DBNDD2 DCBLD2 DCHS1 DCHS2 DCN DCUN1D4 DDHD2 DDIT4L DDR2 DDX19A DENND2A DENND2B DERA DES DGKA DGKG DHX38 DIO3 DIPK2A DIRAS3 DIXDC1 DKK3 DMD DMGDH DNAAF9 DNAJB4 DNAJB5 DNAJC15 DNAJC18 DNM3 DOCK3 DOCK5 DOK4 DPT DPY19L1 DPYD DPYSL2 DPYSL3 DRC11 DRD1 DSE DST DSTN DTNA DUSP18 DUSP19 DUSP3 DUSP5 DYNC1I1 DYNC1LI2 DYSF DZIP1 EBF1 ECRG4 EDA2R EDNRA EDNRB EFEMP1 EFEMP2 EFHC2 EFHD1 EFHD2 EFNA5 EFNB1 EFS EGFLAM EHBP1L1 EHD2 EID3 EIF4E3 EIF4EBP2 ELF1 ELF4 EMCN EMILIN1 EMILIN3 EMP3 EOGT EPAS1 EPB41L1 EPB41L3 EPHA2 EPHA4 EPM2A EPS8 ERC1 ESPNL ETNK2 ETS2 ETV5 EVA1C EVC2 EXTL3 EYA1 EYA4 EZH1 F10 FABP3 FAIM2 FAM107A FAM107B FAM124A FAM13B FAM162B FAM89A FAS FAT3 FAT4 FAXDC2 FBLIM1 FBLN1 FBXL22 FBXL7 FBXO17 FBXO30 FBXO31 FCER1A FERMT2 FEZ1 FEZ2 FGF10 FGF2 FGF7 FGFR1 FGFR2 FHL1 FHL2 FHOD3 FIGN FILIP1 FKBP7 FLNA FLNC FLRT2 FMN2 FNBP1 FOSL2 FOXC1 FOXF1 FOXJ2 FOXN3 FOXO1 FOXO4 FOXP2 FREM2 FRMD6 FST FXYD6 FYCO1 FZD1 FZD10 FZD7 GALM GALNT6 GAS1 GAS6 GASK1A GATM GBP2 GBP6 GCNT4 GCOM1 GDF5 GFOD1 GFPT2 GFRA1 GFRA2 GIPC2 GIPC3 GJA1 GJC1 GJC2 GJD3 GLCE GLDN GLI2 GLI3 GLIS1 GLIS3 GLRB GLUL GNA14 GNAI2 GNAL GNAO1 GNAZ GNB5 GNG11 GNG12 GNG2 GPLD1 GPM6A GPM6B GPR161 GPRASP1 GPRC5B GPX8 GRIK5 GRK5 GSDME GSN GSTM4 GSTM5 GSTP1 GYPC GYPE HAAO HACD4 HCFC2 HECTD2 HEPH HFE HHIP HIF3A HIVEP2 HLF HMG20A HMGCLL1 HOGA1 HOXA7 HOXB2 HPSE2 HR HRH2 HS3ST3A1 HS3ST3B1 HSD11B1 HSD17B6 HSPA4L HSPB2 HSPB6 HSPB7 HSPB8 HVCN1 IER5 IFI27L2 IFIT5 IGF2 IGFBP4 IKBKE IL18R1 IL1R2 IL27RA IL33 IL4R IL6R IL6ST ILDR2 ILK INKA2 INMT INPP5D INPP5F IP6K3 IQGAP1 IQSEC3 IRAG1 IRAK3 ISCU ISL1 ITGA1 ITGA2 ITGA5 ITGA7 ITGA9 ITGB1 ITGB1BP2 ITGB3 ITGB4 ITGB8 ITIH5 ITM2A ITM2C ITPRID2 ITPRIP ITPRIPL1 ITSN1 JAK1 JAK2 JAM3 JAZF1 JCAD JDP2 JPH2 JPH4 KANK1 KANK2 KAT2B KATNAL1 KBTBD12 KCNA2 KCNAB1 KCNB1 KCNH2 KCNIP3 KCNJ5 KCNJ8 KCNMA1 KCNMB1 KCNQ4 KCNQ5 KCNS2 KCTD17 KCTD9 KIAA0513 KIAA1210 KIAA1614 KIT KITLG KLF12 KLF5 KLF8 KLF9 KLHDC1 KLHL13 KLHL14 KLHL2 KLHL21 KLHL29 KLHL3 KLHL30 KLHL33 KLHL4 KLHL42 KLHL5 KNDC1 KPNA3 KSR1 KY L1CAM L3MBTL4 LARGE1 LAYN LCA5 LDAH LDB3 LEPR LEPROTL1 LGALS1 LGALS3 LHFPL2 LIMS2 LIX1L LMO3 LMO4 LMOD1 LOC728392 LONRF1 LONRF3 LPA LPAR1 LPCAT2 LPCAT4 LPIN1 LPP LRCH2 LRFN5 LRP1B LRP4 LRRC2 LRRK2 LRRN3 LSM11 LTBP4 LURAP1 LY75 LYST LYVE1 LZTFL1 MACF1 MAEL MAK16 MAL MAMDC2 MAML2 MAMLD1 MAN1A1 MAP1A MAP1B MAP1LC3B MAP1LC3B2 MAP3K14 MAP3K20 MAP7D3 MAPRE1 MAPRE2 MARVELD1 MASP1 MAST4 MAT2B MATN2 MBNL1 MBNL2 MCAM MCC MDFIC MECOM MEF2A MEF2C MEIS1 MEIS2 MET METTL24 MFN2 MICU3 MITF MMP16 MOB3B MOCOS MPDZ MPP2 MPPE1 MPPED2 MPZL2 MR1 MRAS MRC2 MRGPRE MRGPRF MS4A2 MSN MSRB3 MTCL3 MTM1 MTMR7 MTMR8 MTMR9 MTR MTUS1 MXI1 MXRA7 MYADM MYH11 MYL9 MYO9B MYOCD MYOF MYOM1 MYORG MYOZ3 NAALAD2 NAALADL1 NAB2 NACAD NACC2 NAT1 NAT2 NAV2 NCAM1 NCKAP5L NCS1 NDE1 NDN NDNF NDP NECAB1 NEDD4 NEGR1 NEK10 NEK7 NES NEURL1B NEXN NFATC4 NFE2L2 NGFR NHS NHSL2 NIBAN1 NID2 NIPAL4 NKAPL NKD1 NLGN3 NLGN4Y NMI NNAT NOG NOSTRIN NOTCH1 NPR2 NPTN NPTX1 NR3C1 NR3C2 NRG1 NRG2 NRK NRXN3 NT5E NTN1 NTN4 NTRK2 NTRK3 NUDT10 NYAP1 NYNRIN OGFRL1 OGN OLFML1 OLFML2A OLFML3 OSBPL11 OSR2 OXER1 P2RX1 P2RY12 P3H2 P4HA2 PADI2 PAK3 PALLD PAM PAPPA PAQR8 PARD6G PARVA PBX1 PBXIP1 PCDH10 PCDH18 PCDH7 PCDH9 PCDHGA9 PCDHGB7 PCM1 PCOLCE2 PCP4 PCYT1B PDE2A PDE4A PDE4D PDE5A PDE7B PDGFC PDGFD PDGFRA PDLIM1 PDLIM3 PDLIM4 PDLIM7 PDPN PDZRN4 PEAK1 PELI2 PER2 PFKFB3 PFKP PGAP1 PGAP4 PGBD1 PGF PGM5 PGR PGRMC1 PHACTR2 PHF19 PHLDA3 PHYHIP PI4K2A PID1 PIK3IP1 PIK3R1 PIP5K1B PIP5K1C PIPOX PITPNC1 PITPNM2 PITPNM3 PKIG PKP2 PLA2G4A PLAAT5 PLAG1 PLAGL1 PLBD1 PLCD3 PLCL1 PLCL2 PLD1 PLEKHA1 PLEKHA2 PLEKHG3 PLEKHG5 PLEKHO2 PLIN4 PLN PLP2 PLPBP PLPP3 PLPP7 PLSCR4 PLTP PLXNA2 PMP22 PNMA1 PNMA8B POFUT3 POPDC2 POU2AF1 POU2F2 PPARGC1A PPARGC1B PPFIBP1 PPIC PPM1L PPP1R12A PPP1R12B PPP1R3B PPP1R3C PPP2CB PPP2R2B PPP3CC PRDM6 PRELID2 PRICKLE1 PRICKLE2 PRIMA1 PRKAB2 PRKCA PRKCB PRKCE PRKCQ PRKD3 PRKG1 PRNP PRPH2 PRRG1 PRRG4 PRRX1 PRRX2 PRSS12 PRSS35 PRTFDC1 PSIP1 PSTPIP2 PTCHD1 PTEN PTGDS PTGER2 PTGER3 PTGFRN PTGIS PTGS1 PTH1R PTPN21 PTPRU PTPRZ1 PTX3 PURG PYGL PYGM QPRT QSER1 QSOX1 RAB34 RAB38 RAB3GAP1 RAB9B RABGAP1L RADX RAP1A RARB RARRES1 RARRES2 RASD2 RASGRF2 RASGRP2 RASL11A RASL11B RASL12 RASSF5 RASSF9 RBFOX1 RBFOX2 RBFOX3 RBM38 RBMS1 RBMS2 RBMS3 RBP1 RBPMS RBPMS2 RCAN1 RCAN2 RCBTB2 REEP2 RERG REV3L RGL1 RGMA RGN RGS2 RGS22 RGS7BP RGS9 RHBDL3 RHOB RHOBTB2 RHOQ RIMKLB RIMS3 RIN3 RMDN2 RNASE4 RNASEL RND2 RND3 RNF122 RNF150 RNF152 RNF175 RNF217 ROBO1 ROR1 ROR2 RPRM RSPO1 RSPO2 RSPO3 RSU1 RTL5 RUNDC3B RUNX2 RUSC2 RYR2 S100A16 S100A6 S100B SACK1B SACS SAMD12 SAMD14 SAMD4A SATB1 SBDS SCARA3 SCHIP1 SCN2B SCN4B SCN5A SCN7A SCRG1 SCRN1 SCUBE3 SDC3 SEC23A SEMA3A SEMA3C SEMA3D SEMA3E SEMA5A SEMA6D SERPINB1 SERPINF1 SERPING1 SERTAD4 SETBP1 SFRP1 SFXN3 SGCA SGCB SGCE SH3BGR SH3BGRL SH3GLB1 SH3PXD2A SH3PXD2B SH3TC2 SHF SHISAL1 SIDT1 SIK3 SLC12A4 SLC16A2 SLC16A4 SLC16A7 SLC18B1 SLC1A3 SLC20A2 SLC24A3 SLC2A4 SLC35F4 SLC38A5 SLC39A14 SLC40A1 SLC46A3 SLC47A1 SLC66A3 SLC6A16 SLC8A1 SLC9B2 SLCO3A1 SLFN12 SLFN5 SLITRK6 SLMAP SMAD3 SMARCD3 SMTN SNAI2 SNAP25 SNTB2 SNX18 SNX7 SOCS3 SORBS1 SORCS1 SORCS2 SOS1 SOSTDC1 SOX15 SOX5 SOX7 SP100 SP140L SPARCL1 SPART SPATA18 SPEG SPMIP4 SPOCK3 SPON1 SPRED1 SPRY1 SPRY2 SPRY3 SPTBN1 SPTLC3 SRD5A2 SRF SRL SRPX SSPN SSTR2 ST6GALNAC2 ST6GALNAC4 ST8SIA1 STAC STARD8 STAT5A STAT5B STAT6 STEAP3 STK26 STK38L STOM STOX2 STS STX7 SULF2 SV2A SVIL SYDE1 SYNDIG1 SYNE1 SYNGR1 SYNM SYNPO SYNPO2 SYPL2 SYT15 SYTL3 SYTL4 TACC1 TAF3 TAGLN TAX1BP3 TBC1D1 TBC1D2 TBL1X TCAF2 TCEAL2 TCEAL7 TCF21 TCF4 TCF7 TCF7L1 TCF7L2 TCN2 TEAD1 TEAD3 TECPR2 TENT5B TES TGFB1I1 TGFB3 TGFBR2 TGFBR3 THSD4 THSD7B TIMP2 TIMP3 TINAGL1 TJP2 TLL1 TLN1 TLR3 TLR4 TMEM106A TMEM108 TMEM132B TMEM132C TMEM154 TMEM169 TMEM176B TMEM200B TMEM35A TMEM37 TMEM43 TMEM47 TMEM51 TMEM64 TMEM71 TMLHE TMT1A TMTC1 TNC TNFAIP3 TNFRSF1A TNIK TNKS TOR1AIP1 TPBG TPM1 TPM2 TPRG1 TRAF3IP2 TRAF6 TRANK1 TRHDE TRIM22 TRIM34 TRIM35 TRIM6 TRIM61 TRIM9 TRIP10 TRIP6 TRMT9B TRNP1 TRO TRPC1 TRPC3 TRPC4 TRPC6 TSHZ2 TSHZ3 TSLP TSPAN11 TSPAN18 TSPAN2 TSPAN7 TTC23 TTC28 TTC7A TTLL5 TUBA1A TUBB6 TVP23A TWIST2 UBE2QL1 UBP1 UBXN10 UGP2 UNC5B UNC5C USB1 USP11 USP27X USP44 USP53 UST VAMP3 VAMP5 VANGL2 VAT1L VCL VGLL3 VIPR2 VPS37A VSIR VSTM4 VWA5A WDR1 WFDC1 WFIKKN2 WIPF3 WLS WNT16 WRN WSCD2 WWC3 WWTR1 XPNPEP2 XPO7 YAP1 ZBTB38 ZBTB4 ZBTB47 ZC3H12C ZCCHC12 ZCCHC14 ZCCHC24 ZEB1 ZEB2 ZFP36L1 ZFPM2 ZIK1 ZNF154 ZNF185 ZNF215 ZNF25 ZNF423 ZNF454 ZNF516 ZNF578 ZNF655 ZNF660 ZNF711 ZNF804A ZNF853 ZNF883 ZYX

Column: crc-24-0210_supplementary_table_s13_suppst13.xlsx-S13_genetic_events-Unnamed_2; crc-24-0210_supplementary_table_s13_suppst13.xlsx-S13_genetic_events-Unnamed_24
Genes (21): ACMSD ANKRD30BL CCNT2 CXCR4 DARS1 GPR39 HNMT LCT LYPD1 MAP3K19 MCM6 MGAT5 NCKAP5 NXPH2 R3HDM1 RAB3GAP1 SPOPL THSD7B TMEM163 UBXN4 ZRANB3

Column: crc-24-0210_supplementary_table_s13_suppst13.xlsx-S13_genetic_events-Unnamed_3; crc-24-0210_supplementary_table_s13_suppst13.xlsx-S13_genetic_events-Unnamed_25
Genes (6): ACVR2A EPC2 KIF5C LYPD6B MBD5 ORC4

Column: crc-24-0210_supplementary_table_s13_suppst13.xlsx-S13_genetic_events-Unnamed_8
Genes (57): ACY3 AIP ALDH3B1 ALDH3B2 ANKRD13D ANO1 C11orf24 C11orf86 CABP2 CABP4 CARNS1 CCND1 CDK2AP2 CHKA CLCF1 CORO1B CPT1A FGF19 FGF3 FGF4 GAL GPR152 GRK2 GSTP1 IGHMBP2 KDM2A KMT5B LRFN4 LRP5 LTO1 MRGPRD MRGPRF MRPL21 MYEOV NDUFS8 NDUFV1 NUDT8 PC PITPNM1 POLD4 PPP1CA PPP6R3 PTPRCAP RAD9A RCE1 RHOD RPS6KB2 SSH3 SYT12 TBC1D10C TBX10 TCIRG1 TESMIN TMEM134 TOP6BL TPCN2 UNC93B1

Column: crc-24-0210_supplementary_table_s13_suppst13.xlsx-S13_genetic_events-Unnamed_9
Genes (38): ADAM28 ADAMDEC1 BIN3 BMP1 C8orf58 CCAR2 CHMP7 DMTN DOK2 EGR3 ENTPD4 FGF17 FHIP2B GFRA2 HR LGI3 LOXL2 NPM2 NUDT18 PDLIM2 PEBP4 PHYHIP PIWIL2 POLR3D PPP3CC R3HCC1 REEP4 RHOBTB2 SFTPC SLC25A37 SLC39A14 SORBS3 STC1 TNFRSF10A TNFRSF10B TNFRSF10C TNFRSF10D XPO7

Column: crc-24-0210_supplementary_table_s13_suppst13.xlsx-S13_genetic_events-Unnamed_11
Genes (28): ADNP2 ATP9B C18orf63 CBLN2 CNDP1 CNDP2 CTDP1 CYB5A DIPK1C FBXO15 GALR1 HSBP1L1 KCNG2 MBP NETO1 NFATC1 PARD6G PTGR3 RBFA SALL3 SLC66A2 SMIM21 TIMM21 TSHZ1 TXNL4A ZNF236 ZNF407 ZNF516

Column: crc-24-0210_supplementary_table_s13_suppst13.xlsx-S13_genetic_events-Unnamed_12
Genes (7): CIC ERF GSK3A MEGF8 PAFAH1B3 PRR19 TMEM145

Column: crc-24-0210_supplementary_table_s13_suppst13.xlsx-S13_genetic_events-Unnamed_19
Genes (16): ASB16 ATXN7L3 FAM171A2 FZD2 G6PC3 GPATCH8 GRN HDAC5 HROB ITGA2B LSM12 RUNDC3A SLC25A39 SLC4A1 TMUB2 UBTF

Column: crc-24-0210_supplementary_table_s13_suppst13.xlsx-S13_genetic_events-Unnamed_23
Genes (91): ABCB10 ACBD3 ACTA1 ACTN2 AGT ARF1 ARID4B ARV1 B3GALNT2 C1orf198 C1orf35 CAPN9 CCSAP CDC42BPA COA6 COG2 COQ8A DISC1 DNAH14 EDARADD EGLN1 ENAH EPHX1 ERO1B EXOC8 FAM89A FSAF1 GALNT2 GGPS1 GJC2 GNG4 GNPAT GPR137B GUK1 H2AC25 H2BC26 H3-3A H3-4 HEATR1 IBA57 IRF2BP2 ITPKB JMJD4 KCNK1 LBR LEFTY1 LEFTY2 LGALS8 LIN9 LYST MAP10 MAP3K21 MIXL1 MRPL55 MT1HL1 MTR NID1 NTPCR NUP133 OBSCN PARP1 PCNX2 PGBD5 PRSS38 PSEN2 PYCR2 RAB4A RBM34 RHOU RNF187 SDE2 SIPA1L2 SLC35F3 SNAP47 SPRTN SRP9 STUM TAF5L TARBP1 TBCE TMEM63A TOMM20 TRIM11 TRIM17 TRIM67 TSNAX TTC13 URB2 WNT3A WNT9A ZNF678

Column: crc-24-0210_supplementary_table_s13_suppst13.xlsx-S13_genetic_events-Unnamed_26
Genes (13): ACTBL2 ANKRD55 DDX4 GPBP1 IL31RA IL6ST MAP3K1 MIER3 MTREX PLK2 PLPP1 SETD9 SLC38A9

Column: crc-24-0210_supplementary_table_s13_suppst13.xlsx-S13_genetic_events-Unnamed_30
Genes (25): CBY2 COG3 CPB2 ERICH6B ESD GPALPP1 GTF2F2 HTR2A ITM2B KCTD4 LACC1 LCP1 LRCH1 LRRC63 MED4 NUDT15 NUFIP1 RUBCNL SERP2 SIAH3 SLC25A30 SUCLA2 TPT1 TSC22D1 ZC3H13

Column: crc-24-0210_supplementary_table_s13_suppst13.xlsx-S13_genetic_events-Unnamed_31
Genes (6): CGNL1 GCOM1 MYZAP POLR2M TCF12 ZNF280D

Column: crc-24-0210_supplementary_table_s13_suppst13.xlsx-S13_genetic_events-Unnamed_32
Genes (5): CLEC18B NPIPB15 PMFBP1 PSMD7 ZFHX3

Column: crc-24-0210_supplementary_table_s13_suppst13.xlsx-S13_genetic_events-Unnamed_33
Genes (30): ADAD2 ATP2C2 CIBAR2 CLMB COTL1 COX4I1 CRISPLD2 DNAAF1 EMC8 FOXC2 FOXF1 FOXL1 GINS2 GSE1 HSDL1 IRF8 KCNG4 KIAA0513 KLHL36 MBTPS1 MEAK7 MLYCD MTHFSD NECAB2 OSGIN1 SLC38A8 TAF1C USP10 WFDC1 ZDHHC7

Column: crc-24-0210_supplementary_tables_s14-15_suppst14-st15.xlsx-S14_GSE_selected_genes-GSE46691_selected_genes
Genes (57): ADAMTS20 AGMO ANKRD17 BRCA2 CAGE1 CCAR1 CLEC12A CNBP CSDE1 CSMD3 CYP19A1 DDX5 DNAJC21 ECPAS EIF3A EIF4A2 EIF4G2 ERG FNBP4 FUBP1 GIGYF2 GOLGB1 HECTD1 HNRNPU HNRNPUL1 INCA1 KCNJ14 KIF14 KRTAP10-12 LCE4A MACF1 MATR3 MYO3A NPAP1 NUCLEOLIN PCED1B PGA5 PRDM14 PRR22 PRRC2C RBM39 RBM5 RPS25 SCEL SEC31A SETD2 SF3B1 SMARCA5 TMC2 TPR TRIP12 USH2A USP47 YLPM1 YTHDC1 ZBED6 ZRANB2
